Paper: PMC5325369
Source: Rummagene, which extracts columns of genes from supplementary tables. Genes are given as human symbols even where the study used another organism, and not in the table's order.

Column: oncotarget-07-63352.nxml--Gene
Caption: Mel-18CD133Oct4Gli1Sox2GAPDHPTENTIMP3VEGF
Genes (5): GAPDH, PROM1, PTEN, TIMP3, VEGFA
